Paper: PMC11148111
Gene lists read by software from the paper's tables and supplementary files (Rummagene). Names were converted to human gene symbols, whatever the organism studied; row order is not kept.

Column: 41598_2024_Article_62900.nxml-Table_2-Gene
Genes (7): GAPDH MMP2 MMP3 MMP8 MMP9 SPP1 TIMP1
